Paper: PMC4430703 (part 3 of 4)
Source: Rummagene, which extracts columns of genes from supplementary tables. Genes are given as human symbols even where the study used another organism, and not in the table's order.

Column: leu2014331x12.xlsx-Sup_Table_S10-DEXSeq_MTvsWT-GeneID
Caption: Click here for additional data file
Genes (1719): A2M, AACS, AADAT, AAGAB, AAK1, AAMP, AARSD1, ABCA1, ABCA10, ABCA2, ABCC2, ABCC5, ABCC6, ABCD4, ABCF3, ABLIM3, ABTB1, ACAD9, ACAP1, ACAT1, ACBD5, ACCS, ACD, ACO2, ACOT1, ACOT11, ACSBG1, ACSM5, ACTN1, ACTR6, ACYP1, ADAMTS13, ADAMTS14, ADAMTS9, ADAR, ADCK1, ADCY10, ADCY4, ADD1, ADGRG3, ADGRG6, ADGRG7, ADM5, AEBP2, AEN, AFF1, AFF3, AFMID, AGBL5, AGPAT3, AGPAT4, AGPAT5, AGTRAP, AHNAK, AHSA1, AK7, AK9, AKAP1, AKAP12, AKAP13, AKT1, AKTIP, ALAS2, ALDH16A1, ALDOC, ALG13, ALKAL2, ALKBH7, ALOX12, AMHR2, AMPD2, AMPD3, ANAPC1, ANAPC5, ANAPC7, ANK1, ANKRD13A, ANKRD39, ANKRD49, ANKS6, ANKZF1, ANLN, ANO9, ANP32A, ANXA1, AP1G2, AP2A1, AP3D1, AP4S1, AP5Z1, APAF1, APBB3, APEH, APEX1, APH1B, APOBEC3C, APOC2, APOL2, APPL2, APRT, ARAP1, ARFGEF1, ARG1, ARHGAP12, ARHGAP25, ARHGAP30, ARHGEF1, ARHGEF2, ARHGEF7, ARID1A, ARID2, ARID4A, ARIH1, ARL16, ARLN, ARMC1, ARMC8, ARMC9, ARMCX3, ARMH4, ARPIN-AP3S2, ARPP21, ARRDC1, ARV1, ARVCF, ASH2L, ASXL1, ATAD2, ATAD3B, ATG10, ATG4B, ATG9B, ATL3, ATP10D, ATP11C, ATP1A3, ATP2A3, ATP2C1, ATP5MC1, ATP5MC2, ATP5MF, ATP6AP2, ATP6V0D1, ATP6V1D, ATP6V1E1, ATPAF1, ATPAF2, ATXN1L, ATXN7L3, AURKB, B4GALT1, B4GALT7, BANK1, BAP1, BARD1, BAZ1B, BBIP1, BBS1, BBS4, BCL2L2, BCO2, BCS1L, BDH1, BDNF, BDP1, BEND3, BEND7, BET1, BID, BIRC2, BIRC5, BIRC6, BLTP3B, BMAL2, BMPR1A, BOD1L1, BRAF, BRD1, BRD9, BRF2, BRWD1, BST1, BTLA, BUB1, BUD23, BUD31, BYSL, C11orf58, C18orf21, C19orf53, C1QTNF6, C1S, C1orf174, C21orf91, C2CD2, C3orf62, C5, C6orf89, C8orf82, C9orf78, CADM1, CALCOCO2, CALCRL, CAMSAP1, CAPN10, CAPN12, CARD19, CARD8, CARS2, CASP4, CAST, CATSPERT, CBL, CBR4, CCAR2, CCDC14, CCDC18, CCDC42, CCDC47, CCDC57, CCDC59, CCDC66, CCDC80, CCDC90B, CCDC92, CCHCR1, CCM2, CCNDBP1, CCNL1, CCZ1, CCZ1B, CD163, CD3E, CD44, CD58, CD72, CD74, CD81, CDC16, CDCA7L, CDH5, CDK11B, CDK5RAP2, CDK8, CDPF1, CEBPZOS, CELF1, CEMIP, CENPK, CENPP, CENPS, CENPV, CEP112, CEP162, CEP170, CEP44, CEP95, CFAP20DC, CFAP251, CFAP69, CHCHD7, CHEK2, CHERP, CHFR, CHKA, CHM, CHST10, CHTF18, CIRBP, CKMT2, CLCN4, CLEC10A, CLEC12B, CLEC2D, CLEC3B, CLK2, CLN3, CLNS1A, CLPTM1L, CLPX, CLTC, CMC1, CMTR2, CNKSR1, CNN2, CNOT12, CNP, CNTLN, COA1, COA4, COG4, COL18A1, COL23A1, COL24A1, COL2A1, COL4A1, COL4A5, COL5A1, COL6A5, COLGALT1, COLQ, COMMD3-BMI1, COMMD8, COMMD9, COPZ1, COQ4, COQ8A, COQ8B, CORO1C, CORO2B, CORO7-PAM16, CPNE2, CPNE3, CPS1, CPSF4, CR1, CR1L, CRAMP1, CRBN, CREB3L2, CRELD2, CRKL, CRMP1, CS, CSGALNACT1, CSRP1, CTBP1, CTDP1, CTNNA1, CTNNB1, CTNND1, CTRL, CTSH, CTSS, CTTNBP2, CUBN, CUL5, CXXC1, CYP2R1, CYRIA, CYRIB, DAAM1, DAB2, DAGLB, DAPK3, DARS1, DAZAP1, DAZAP2, DBF4B, DBNDD2, DBNL, DCAF13, DCAF16, DCAF6, DCDC2B, DCTN1, DCUN1D2, DDR2, DDX19A, DDX24, DDX39A, DDX42, DDX46, DDX47, DDX5, DECR1, DEMA1, DENND3, DENND6B, DENR, DEPDC1, DEPDC1B, DGCR2, DGCR6, DHCR24, DHDDS, DHFR, DHPS, DHRS1, DHTKD1, DHX30, DHX33, DHX37, DICER1, DIP2A, DIPK1B, DIPK2A, DIS3L, DIXDC1, DKK3, DLL1, DLST, DMGDH, DMTF1, DNAAF2, DNAAF9, DNAJA3, DNAJA4, DNAJC11, DNAJC14, DNAJC16, DNAJC21, DNAJC7, DNAJC8, DNM2, DNMT3A, DOCK3, DOCK5, DOCK8, DOK1, DOK5, DOP1A, DPAGT1, DPCD, DPH7, DPP9, DPPA4, DRAXIN, DRC12, DRC8, DRG2, DSC2, DST, DTWD1, DUS3L, DUSP22, DUSP4, DVL2, DYM, DYNC1H1, DYNC1I2, DYNC1LI2, DYNC2H1, DYNC2I1, DYNC2LI1, DYNLL1, DYNLT2B, E2F2, EBP, ECHDC1, ECHDC2, ECT2L, EDEM3, EEF1D, EFCAB5, EFCAB6, EFR3A, EHMT1, EI24, EIF2AK3, EIF2B1, EIF2B2, EIF2B4, EIF3D, EIF3K, EIF3M, EIF4A3, EIF4EBP3, EIF4G2, EIF4G3, EIF5B, ELF2, ELOVL1, ELP2, EML5, EMP1, ENO3, ENOSF1, ENTREP3, ENY2, EOLA1, EPB41L3, EPB42, EPG5, EPHA2, EPS8L2, ERAP1, ERCC2, ERG, ERGIC1, ERGIC3, ERN1, ERP27, ERVK3-1, ESPL1, ESR1, ESYT2, ETFA, EWSR1, EXOC7, EXOSC10, FAHD2A, FAM111A, FAM114A1, FAM120AOS, FAM120C, FAM133B, FAM135A, FAM13A, FAM149B1, FAM171A1, FAM177A1, FAM204A, FAM216A, FAM221A, FAM228B, FAM53C, FAM76A, FAM76B, FAM81B, FANCI, FARSB, FASN, FAT3, FBN1, FBN2, FBRS, FBRSL1, FBXO3, FBXO7, FCGR2A, FCHO1, FCRL5, FDFT1, FDXR, FGF11, FGFR1, FGFR1OP2, FHIT, FHOD1, FKBP4, FKBP8, FMN1, FMNL1, FMNL2, FN1, FNBP1L, FNDC3B, FNIP2, FOS, FOXO3B, FOXP1, FOXRED1, FPGS, FPGT, FRYL, FSIP2, FST, FSTL1, FUBP1, FUS, FXN, FXYD5, FYCO1, G3BP1, GABPB1, GAK, GALT, GAPDH, GART, GCDH, GCHFR, GCN1, GDPD1, GEMIN2, GEMIN7, GEMIN8, GET4, GGA1, GGT1, GIGYF2, GJA9, GLI4, GLS, GMCL1, GNA13, GNAL, GNAS, GNB1, GNL3, GNL3L, GOLM1, GON4L, GORAB, GORASP1, GPATCH4, GPC5, GPR137, GPR137C, GPR162, GPR176, GPRASP2, GPS1, GPS2, GPSM2, GRB10, GRID2IP, GRK5, GRM2, GRTP1, GSE1, GSTCD, GSTM2, GTF2H4, GTF2IRD2, GTF3A, GTPBP8, GTSE1, GUCD1, GUK1, GUSB, GYPC, H3-3A, H3C4, HAUS1, HAUS8, HAX1, HCCS, HCFC1, HDAC5, HDAC7, HDAC9, HDHD3, HDLBP, HEATR4, HELZ, HERC2, HFM1, HHEX, HIBCH, HID1, HIKESHI, HINT2, HLA-C, HLA-DQA1, HLTF, HMBS, HMGA1, HMGB1, HMMR, HNRNPA1, HNRNPAB, HNRNPC, HNRNPD, HNRNPH1, HNRNPK, HNRNPL, HNRNPLL, HNRNPUL1, HOMER2, HOOK3, HP1BP3, HPS3, HSPA1B, HSPD1, HSPH1, HUS1, HUWE1, HYAL3, HYLS1, HYPK, IARS1, IBA57, ICA1L, ID2, IDH3B, IDH3G, IFI27, IFT20, IFT43, IFT52, IFT54, IGF2BP2, IKZF2, IL18, IL1B, IL4R, IL6R, IL7, ILF3, IMPDH2, INPP5B, INPP5D, INTS1, INTU, IPO5, IPO7, IQCE, IQCH, IQGAP2, IQSEC3, IRAK2, IRGQ, ISCU, ISYNA1, ITGAE, ITGB3BP, ITGB8, ITM2A, ITSN1, IVD, JAM3, JARID2, JMJD6, JMJD7, JPH3, JUP, KAT7, KAT8, KATNB1, KCNH2, KCP, KCTD9, KDELR3, KDM2B, KDM4A, KDM5A, KDM5B, KHDC4, KIAA0232, KIAA0513, KIF14, KIF22, KIF26A, KIFC2, KLC1, KLHL21, KLRF1, KLRG2, KMT2B, KMT2C, KMT2E, KNL1, KNTC1, KPNA2, KRABD3, KRTCAP2, KSR1, L3MBTL1, LAIR1, LAMA3, LAMA5, LAMB2, LAMTOR4, LANCL3, LARP1B, LAS1L, LAT, LAX1, LCLAT1, LCN12, LDB2, LDHA, LDHD, LEF1, LEPR, LETM1, LETM2, LGALS12, LGR6, LHPP, LIMD2, LIMK2, LIN37, LMAN2L, LMNA, LMO2, LNPEP, LONP1, LPIN1, LPIN2, LPP, LRP1, LRP5, LRRC27, LRRC41, LRRC70, LRRFIP2, LRRK2, LSG1, LSM7, LTA4H, LTBP2, LTBP3, LTC4S, LTO1, LUC7L, LYAR, LYST, M1AP, MACROH2A1, MAD1L1, MADD, MAEA, MAFG, MAFK, MAG, MAMDC4, MAOB, MAP2K2, MAP2K7, MAP3K11, MAP4K2, MAP4K5, MAP7, MAPK8IP3, MARK3, MATCAP2, MATN2, MATR3, MAU2, MBD2, MCAT, MCF2L2, MCM2, MCM3, MCM5, MCM7, MCOLN2, MCTP1, MCTS2, MDM4, MDN1, MECP2, MED10, MED28, MED30, MED31, MEF2C, MEGF6, MEI1, MEI4, MEIOC, MELK, MEMO1, METAP1, METTL21A, METTL3, METTL5, MEX3D, MFAP3, MGA, MGAT4A, MGAT4B, MICAL3, MICU1, MIDEAS, MIER1, MIF4GD, MINDY4, MIS18BP1, MITD1, MKNK2, MKRN3, MLST8, MMP19, MMP24OS, MMS19, MOB2, MOB3C, MOB4, MON2, MORC2, MORF4L1, MORF4L2, MOSMO, MPDU1, MPRIP, MPV17, MREG, MRPL2, MRPL23, MRPL34, MRPL38, MRPL41, MRPL49, MRPL55, MRPL58, MRPS14, MRPS15, MRPS2, MRPS25, MRPS7, MS4A6E, MSH6, MSRA, MTCH2, MTCL2, MTERF2, MTHFD2, MTIF2, MTOR, MTR, MTX1, MUC19, MUC6, MUTYH, MX2, MXI1, MYCBP2, MYEOV, MYLK, MYO15B, MYO18B, MYO5C, MYO7B, MYO9A, MYOF, MZB1, MZT2A, N4BP2, N4BP2L1, NAA10, NAAA, NAALAD2, NAB1, NADSYN1, NAE1, NANS, NAP1L1, NAPA, NAPB, NAPEPLD, NARF, NASP, NAT14, NBEA, NBEAL1, NBEAL2, NBPF1, NBR1, NCK1, NCLN, NCOA2, NDRG4, NDST2, NDUFA10, NDUFA3, NDUFA5, NDUFAF6, NDUFB3, NDUFB5, NDUFS7, NDUFV3, NECAB1, NEDD1, NEDD4L, NEGR1, NEIL1, NEK6, NELFA, NELFCD, NF2, NFATC2, NFATC3, NFE2L2, NFKBID, NGLY1, NHEJ1, NIBAN3, NIFK, NIPSNAP2, NLRC3, NLRP12, NMD3, NME4, NME6, NMNAT3, NMRK1, NNMT, NOB1, NOL10, NOL11, NOL8, NOTCH1, NPAT, NPC1, NPIPA8, NPL, NPM1, NR1H2, NR4A1, NREP, NRP1, NSFL1C, NSMCE4A, NTN1, NUCLEOLIN, NUDT1, NUDT22, NUDT3, NUDT4, NUDT6, NUMA1, NUMB, NUP107, NUP50, NUP93, NUP98, OAS2, OAZ1, OBSCN, OCIAD1, ODF2, OGFOD1, ORAI2, OSBPL11, OSBPL3, OSBPL8, OTUB2, OVCA2, OXA1L, OXSR1, P2RX1, P2RX4, P3H2, P4HA2, PABPC4, PACRGL, PACS1, PAF1, PAK1, PAPLN, PARVG, PAWR, PAXBP1, PAXIP1, PBRM1, PBX3, PCK2, PCM1, PCNX2, PCNX3, PDCD4, PDCD6IP, PDCD7, PDE3A, PDE9A, PDGFRA, PDHA1, PDLIM7, PDP1, PDSS1, PDXDC1, PDXK, PELI3, PES1, PEX11G, PFKL, PGAP1, PGLYRP2, PHACTR4, PHB2, PHF12, PHF14, PHF8, PHIP, PHKB, PHKG2, PHLPP1, PHOSPHO2, PHTF2, PI4K2B, PI4KA, PIAS1, PIAS2, PIAS3, PIAS4, PICALM, PIDD1, PIEZO1, PIGP, PIH1D1, PIK3C3, PIK3CA, PIN4, PIP4P1, PIP5K1C, PISD, PITPNM1, PITPNM2, PIWIL4, PKHD1L1, PKIG, PKM, PKMYT1, PLA2R1, PLAGL1, PLCB1, PLCD1, PLD4, PLEKHA2, PLEKHG3, PLEKHG4B, PLEKHG5, PLEKHM1, PLPBP, PLPP5, PLRG1, PLSCR1, PLXNA3, PLXND1, PM20D2, PML, PMPCB, PNISR, POGZ, POLE, POLE2, POLK, POLR2F, POLR3E, POMT2, PPA1, PPA2, PPCDC, PPIA, PPM1L, PPME1, PPOX, PPP1R12A, PPP1R13B, PPP1R16B, PPP1R42, PPP2R3A, PPP2R5C, PPP4C, PPWD1, PRCP, PRDM10, PRDM15, PREB, PREX1, PREX2, PRIM1, PRKAB1, PRKAG1, PRKCB, PRKD1, PRKDC, PRKRA, PRMT7, PRPF4, PRR14, PRSS36, PSEN1, PSMA1, PSMA3, PSMA4, PSMA5, PSMB7, PSMC3, PSMC4, PSMC6, PSMD1, PSMD6, PSMD8, PSMG1, PSMG4, PSPC1, PSTPIP1, PSTPIP2, PTBP2, PTBP3, PTCD3, PTDSS2, PTGES3, PTH2R, PTK2, PTK7, PTPN11, PTPRC, PTPRN, PTPRS, PTTG1IP2, PVR, PVRIG, PXK, PXN, QRICH2, QRSL1, QSER1, QTGAL, QTRT2, R3HDM4, RAB11FIP1, RAB24, RAB44, RAB5A, RABGAP1L, RACGAP1, RAD9A, RALGDS, RANBP3, RANGAP1, RAP1B, RAP1GAP, RAPGEF1, RAPH1, RARS1, RASL10A, RB1CC1, RBBP7, RBM12, RBM23, RBM3, RBM33, RBM34, RBM44, RBM47, RBMX, RBMXL1, RBSN, RBX1, RCBTB1, RCN1, RCN2, RDH12, RECK, RECQL, RELCH, REPIN1, RERE, REXO2, RFC1, RFNG, RFX1, RFX7, RFX8, RFXANK, RGCC, RGPD3, RHOA, RHOBTB3, RHOC, RHOQ, RIGI, RIN3, RIPK2, RIPOR1, RIPOR3, RMDN1, RMDN3, RNASE4, RNASEH2B, RNF19A, RNF212B, RNF213, RNF4, RNF7, RNFT2, RNGTT, RNH1, ROBO3, RPA1, RPAIN, RPGR, RPL15, RPL21, RPL23, RPL23A, RPL24, RPL27A, RPL31, RPL35A, RPL38, RPP30, RPRD1A, RPS15A, RPS24, RPS27A, RPS28, RPS6KA1, RPS6KB2, RRM2, RRP12, RSKR, RSL24D1, RSPH9, RTL10, RUNX2, RWDD4, RYR3, S100A6, SACM1L, SACS, SAMD14, SAMD9, SAMM50, SAP30BP, SAR1A, SAXO4, SC5D, SCAF8, SCAND1, SCAPER, SCGB1C1, SCNN1A, SCRG1, SCRN2, SDC3, SEC13, SEC16A, SEC24D, SEC61A1, SECISBP2, SECISBP2L, SELENOW, SEMA4C, SEPTIN10, SEPTIN2, SEPTIN6, SERBP1, SETBP1, SETD3, SFI1, SFMBT2, SGSM3, SGTA, SH2D4B, SH3BGR, SH3BP2, SH3GL1, SH3PXD2A, SH3TC1, SH3YL1, SHANK3, SHISA5, SHPK, SHQ1, SHROOM4, SIDT1, SIGLEC11, SIRT3, SKIC3, SLA, SLC12A6, SLC16A3, SLC18A2, SLC19A2, SLC1A6, SLC23A1, SLC23A2, SLC25A14, SLC25A3, SLC25A39, SLC2A11, SLC2A13, SLC2A6, SLC35F6, SLC39A8, SLC44A2, SLC4A1AP, SLC5A3, SLC5A9, SLC66A2, SLC67A2, SLC6A8, SLC7A6, SLC8A1, SLC9A3, SLC9B2, SLIRP, SLMAP, SMAD4, SMAD9, SMARCAD1, SMC3, SMC4, SMC6, SMCHD1, SMG1, SMG9, SMN2, SMPD1, SMTN, SMYD3, SNAP23, SNAPC2, SNAPC5, SNRNP35, SNRPG, SNURF, SNW1, SNX10, SNX11, SNX30, SNX4, SNX5, SNX8, SOCS1, SORL1, SOS2, SOX6, SP100, SPAG7, SPAG9, SPART, SPDYE18, SPEN, SPG21, SPIRE1, SPOP, SPRED3, SPTB, SPTLC1, SPTLC2, SREBF1, SREBF2, SRI, SRP54, SRP68, SRRM2, SRRT, SS18L1, SSB, SSBP4, STAB1, STAG2, STARD9, STAT3, STAT6, STAU2, STIM1, STING1, STK11IP, STK24, STK40, STMN1, STRN4, STX18, STX4, STXBP6, SUB1, SUDS3, SUGP1, SUGT1, SULT1A1, SUN2, SUPT6H, SYCP2, SYMPK, SYNJ2BP-COX16, SYTL1, SYTL2, SZT2, TAGLN, TAGLN2, TANGO2, TAOK3, TARS2, TASOR, TBC1D10B, TBC1D15, TBC1D20, TBCB, TBCD, TBCEL, TBL1X, TCEA1, TCEA2, TCEAL4, TCERG1, TCF25, TCF3, TCF4, TCHP, TCIRG1, TCP11L2, TDRD6, TECPR1, TENT2, TEP1, TEX264, TFAP4, TFCP2L1, TFRC, TGIF2, TGM2, THOC1, THRA, TIA1, TIMM10B, TIMM13, TIMM17B, TKFC, TLCD4, TLE3, TLK1, TMC6, TMEM106C, TMEM138, TMEM14C, TMEM165, TMEM167A, TMEM177, TMEM201, TMEM203, TMEM208, TMEM214, TMEM218, TMEM238L, TMEM245, TMEM258, TMEM38B, TMEM41A, TMEM44, TMEM53, TMEM9, TMOD4, TMPO, TNFAIP2, TNKS, TNNT3, TNPO2, TNS1, TOGARAM2, TOM1L1, TOP1, TOR1AIP2, TP53, TP53I13, TPM3, TPM4, TPPP, TPR, TRA2A, TRA2B, TRAF7, TRAIP, TRAK1, TRAP1, TRAPPC10, TRIM5, TRIM69, TRIOBP, TRIP4, TRIP6, TRMO, TRMT10A, TRMT13, TRMT2B, TRNAU1AP, TRPC6, TRPM2, TRPM4, TRRAP, TSC2, TSC22D1, TSG101, TSLIG1, TSLIG3B, TSLIG3C, TSPAN18, TSPOAP1, TSSK4, TTC21B, TTC28, TTC3, TTC4, TTC8, TTLL3, TTLL7, TUBD1, TUBE1, TUBGCP3, TUG1, TULP3, TXNDC11, TXNL4A, TXNRD2, TYMS, U2AF2, U2SURP, UAP1, UBASH3A, UBASH3B, UBE2B, UBE2D3, UBE2D4, UBE2E2, UBE2G2, UBE2I, UBE2J2, UBE2N, UBE4B, UBP1, UCHL3, UCP2, UFSP2, UGGT1, UGP2, UIMC1, UNC13D, UNK, UPF1, UQCC1, UQCR11, UQCRQ, URGCP-MRPS24, USE1, USP24, USP34, USP36, USP40, USP47, USP7, USP8, USP9X, UTP23, UTRN, UTY, UXS1, UXT, VASH2, VASP, VCF2, VDAC3, VIM, VMA12, VPS13C, VPS26C, VSIR, WAC, WASHC4, WBP2NL, WDFY1, WDR1, WDR12, WDR27, WDR6, WDR73, WDR83OS, WDR90, WIPF1, WIPI2, WNT10A, WSB1, WSB2, WWC1, XAB2, XAF1, XPO4, XPO6, XPOT, XPR1, XRN1, XXYLT1, YARS1, YBX3, YIF1B, YIPF4, YJEFN3, YKT6, YTHDF2, YWHAE, YWHAZ, YY2, ZBED5, ZBED6, ZBTB16, ZBTB35, ZBTB40, ZBTB43, ZBTB44, ZBTB48, ZCCHC9, ZCWPW1, ZDHHC3, ZDHHC8, ZFPM1, ZKSCAN7, ZMAT1, ZMYND8, ZNF106, ZNF133, ZNF136, ZNF138, ZNF174, ZNF184, ZNF208, ZNF219, ZNF25, ZNF250, ZNF254, ZNF263, ZNF274, ZNF3, ZNF335, ZNF358, ZNF385C, ZNF391, ZNF420, ZNF429, ZNF441, ZNF451, ZNF507, ZNF561, ZNF580, ZNF655, ZNF671, ZNF692, ZNF700, ZNF746, ZNF749, ZNF76, ZNF764, ZNF783, ZNF787, ZNF789, ZNF875, ZNF93, ZNG1B, ZNG1C, ZNG1E, ZNRD2, ZNRF1, ZSCAN23, ZWINT

Column: leu2014331x12.xlsx-Sup_Table_S10-DEXSeq_MTvsWT-GeneName
Caption: Click here for additional data file
Genes (1736): A2M, AACS, AADAT, AAGAB, AAK1, AAMP, AARSD1, AATF, ABCA1, ABCA10, ABCA2, ABCC2, ABCC5, ABCC6, ABCD4, ABCF3, ABLIM3, ABTB1, ACAD9, ACAP1, ACAT1, ACBD5, ACCS, ACD, ACO2, ACOT1, ACOT11, ACSBG1, ACSM5, ACTN1, ACTR6, ACYP1, ADAMTS13, ADAMTS14, ADAMTS9, ADAR, ADCK1, ADCY10, ADCY4, ADD1, ADGRG3, ADGRG6, ADGRG7, ADM5, AEBP2, AEN, AFF1, AFF3, AFMID, AGBL5, AGPAT3, AGPAT4, AGPAT5, AGTRAP, AHNAK, AHSA1, AK7, AK9, AKAP1, AKAP12, AKAP13, AKT1, AKTIP, ALAS2, ALDH16A1, ALDOC, ALG13, ALKAL2, ALKBH7, ALOX12, AMHR2, AMPD2, AMPD3, ANAPC1, ANAPC5, ANAPC7, ANK1, ANKRD13A, ANKRD39, ANKRD49, ANKS6, ANKZF1, ANLN, ANO9, ANP32A, ANXA1, AP1G2, AP2A1, AP3D1, AP4S1, AP5Z1, APAF1, APBB3, APEH, APEX1, APH1B, APOBEC3C, APOC2, APOL2, APPL2, APRT, ARAP1, ARFGEF1, ARG1, ARHGAP12, ARHGAP25, ARHGAP30, ARHGEF1, ARHGEF2, ARHGEF7, ARID1A, ARID2, ARID4A, ARIH1, ARL16, ARLN, ARMC1, ARMC8, ARMC9, ARMCX3, ARMH4, ARPIN-AP3S2, ARPP21, ARRDC1, ARV1, ARVCF, ASH2L, ASXL1, ATAD2, ATAD3B, ATG10, ATG4B, ATG9B, ATL3, ATP10D, ATP11C, ATP1A3, ATP2A3, ATP2C1, ATP5MC1, ATP5MC2, ATP5MF, ATP6AP2, ATP6V0D1, ATP6V1D, ATP6V1E1, ATPAF1, ATPAF2, ATXN1L, ATXN7L3, AURKB, B4GALT1, B4GALT7, BANK1, BAP1, BARD1, BAZ1B, BBIP1, BBS1, BBS4, BCL2L2, BCO2, BCS1L, BDH1, BDNF, BDP1, BEND3, BEND7, BET1, BID, BIRC2, BIRC5, BIRC6, BLTP3B, BMAL2, BMPR1A, BOD1L1, BRAF, BRD1, BRD9, BRF2, BRWD1, BST1, BTLA, BUB1, BUD23, BUD31, BYSL, C11orf58, C18orf21, C19orf53, C1QTNF6, C1S, C1orf174, C21orf91, C2CD2, C2orf15, C3orf62, C5, C6orf89, C8orf82, C9orf78, CADM1, CALCOCO2, CALCRL, CAMSAP1, CAPN10, CAPN12, CARD19, CARD8, CARS2, CASP4, CAST, CATSPERT, CBL, CBR4, CCAR2, CCDC14, CCDC18, CCDC42, CCDC47, CCDC57, CCDC59, CCDC66, CCDC80, CCDC90B, CCDC92, CCHCR1, CCM2, CCNDBP1, CCNL1, CCZ1, CCZ1B, CD163, CD3E, CD44, CD58, CD72, CD74, CD81, CDC16, CDCA7L, CDH5, CDK11B, CDK5RAP2, CDK8, CDPF1, CEBPZOS, CELF1, CEMIP, CENPK, CENPP, CENPV, CEP112, CEP162, CEP170, CEP44, CEP95, CFAP20DC, CFAP251, CFAP69, CHCHD7, CHEK2, CHERP, CHFR, CHKA, CHM, CHST10, CHTF18, CIRBP, CKMT2, CLCN4, CLEC10A, CLEC12B, CLEC2D, CLEC3B, CLK2, CLN3, CLNS1A, CLPTM1L, CLPX, CLTC, CMC1, CMTR2, CNKSR1, CNN2, CNOT12, CNP, CNTLN, COA1, COA4, COG4, COL18A1, COL23A1, COL24A1, COL2A1, COL4A1, COL4A5, COL5A1, COL6A5, COLGALT1, COLQ, COMMD3-BMI1, COMMD8, COMMD9, COPZ1, COQ4, COQ8A, COQ8B, CORO1C, CORO2B, CORO7-PAM16, CPNE2, CPNE3, CPS1, CPSF4, CR1, CR1L, CRAMP1, CRBN, CREB3L2, CRELD2, CRIP1, CRKL, CRMP1, CS, CSGALNACT1, CSRP1, CTBP1, CTDP1, CTNNA1, CTNNB1, CTNND1, CTRL, CTSH, CTSS, CTTNBP2, CUBN, CUL5, CXXC1, CYP2R1, CYRIA, CYRIB, DAAM1, DAB2, DAGLB, DAPK3, DARS1, DAZAP1, DAZAP2, DBF4B, DBNDD2, DBNL, DCAF13, DCAF16, DCAF6, DCDC2B, DCTN1, DCUN1D2, DDR2, DDX19A, DDX24, DDX39A, DDX42, DDX46, DDX47, DDX5, DECR1, DEMA1, DENND3, DENND6B, DENR, DEPDC1, DEPDC1B, DGCR2, DGCR6, DHCR24, DHDDS, DHFR, DHPS, DHRS1, DHTKD1, DHX30, DHX33, DHX37, DICER1, DIP2A, DIPK1B, DIPK2A, DIS3L, DIXDC1, DKK3, DLL1, DLST, DMGDH, DMTF1, DNAAF2, DNAAF9, DNAJA3, DNAJA4, DNAJC11, DNAJC14, DNAJC16, DNAJC21, DNAJC7, DNAJC8, DNM2, DNMT3A, DOCK3, DOCK5, DOCK8, DOK1, DOK5, DOP1A, DPAGT1, DPCD, DPH7, DPP9, DPPA4, DRAXIN, DRC12, DRC8, DRG2, DSC2, DST, DTWD1, DUS3L, DUSP22, DUSP4, DVL2, DYM, DYNC1H1, DYNC1I2, DYNC1LI2, DYNC2H1, DYNC2I1, DYNC2LI1, DYNLL1, DYNLT2B, E2F2, EBP, ECHDC1, ECHDC2, ECT2L, EDEM3, EEF1D, EFCAB5, EFCAB6, EFR3A, EHMT1, EI24, EIF2AK3, EIF2B1, EIF2B2, EIF2B4, EIF3D, EIF3K, EIF3M, EIF4A3, EIF4EBP3, EIF4G2, EIF4G3, EIF5B, ELF2, ELOVL1, ELP2, EML5, EMP1, ENO3, ENOSF1, ENTREP3, ENY2, EOLA1, EPB41L3, EPB42, EPG5, EPHA2, EPS8L2, ERAP1, ERCC2, ERG, ERGIC1, ERGIC3, ERN1, ERP27, ERVK3-1, ESPL1, ESR1, ESYT2, ETFA, EWSR1, EXOC7, EXOSC10, FAHD2A, FAM111A, FAM114A1, FAM120AOS, FAM120C, FAM133B, FAM135A, FAM13A, FAM149B1, FAM171A1, FAM177A1, FAM204A, FAM216A, FAM221A, FAM228B, FAM234A, FAM53C, FAM76A, FAM76B, FAM81B, FANCI, FARSB, FASN, FAT3, FBN1, FBN2, FBRS, FBRSL1, FBXO3, FBXO7, FCGBP, FCGR2A, FCHO1, FCRL5, FDFT1, FDXR, FGF11, FGFR1, FGFR1OP2, FHIT, FHOD1, FKBP4, FKBP8, FMN1, FMNL1, FMNL2, FN1, FNBP1L, FNDC3B, FNIP2, FOS, FOXO3B, FOXP1, FOXRED1, FPGS, FPGT, FRYL, FSIP2, FST, FSTL1, FUBP1, FUS, FXN, FXYD5, FYCO1, G3BP1, GABPB1, GAK, GALT, GAPDH, GART, GCDH, GCHFR, GCN1, GDPD1, GEMIN2, GEMIN7, GEMIN8, GET4, GGA1, GGT1, GIGYF2, GJA9, GLI4, GLS, GMCL1, GNA13, GNAL, GNAS, GNB1, GNL3, GNL3L, GOLM1, GON4L, GORAB, GORASP1, GPATCH4, GPC5, GPR137, GPR137C, GPR162, GPR176, GPRASP2, GPS1, GPS2, GPSM2, GRB10, GRID2IP, GRK5, GRM2, GRTP1, GSE1, GSTCD, GSTM2, GSTT1, GTF2H4, GTF2I, GTF2IRD2, GTF3A, GTPBP8, GTSE1, GUCD1, GUK1, GUSB, GYPC, H3-3A, H3C4, HAUS1, HAUS8, HAX1, HCCS, HCFC1, HDAC5, HDAC7, HDAC9, HDHD3, HDLBP, HEATR4, HELZ, HERC2, HFM1, HHEX, HIBCH, HID1, HIKESHI, HINT2, HLA-C, HLA-DQA1, HLTF, HMBS, HMGA1, HMGB1, HMMR, HNRNPA1, HNRNPAB, HNRNPC, HNRNPD, HNRNPH1, HNRNPK, HNRNPL, HNRNPLL, HNRNPU, HNRNPUL1, HOMER2, HOOK3, HP1BP3, HPS3, HSPA1B, HSPD1, HSPH1, HUS1, HUWE1, HYAL3, HYLS1, HYPK, IARS1, IBA57, ICA1L, ID2, IDH3B, IDH3G, IFI27, IFT20, IFT43, IFT52, IFT54, IGF2BP2, IKZF2, IL18, IL1B, IL4R, IL6R, IL7, ILF3, IMPDH2, INPP5B, INPP5D, INTS1, INTU, IPO5, IPO7, IQCE, IQCH, IQGAP2, IQSEC3, IRAK2, IRGQ, ISCU, ISYNA1, ITGAE, ITGB3BP, ITGB8, ITM2A, ITSN1, IVD, JAM3, JARID2, JMJD6, JMJD7, JPH3, JUP, KAT7, KAT8, KATNB1, KCNH2, KCP, KCTD9, KDELR3, KDM2B, KDM4A, KDM5A, KDM5B, KHDC4, KIAA0232, KIAA0513, KIF14, KIF22, KIF26A, KIFC2, KLC1, KLHL21, KLRF1, KLRG2, KMT2B, KMT2C, KMT2E, KNL1, KNTC1, KPNA2, KRABD3, KRTCAP2, KSR1, L3MBTL1, LAIR1, LAMA3, LAMA5, LAMB2, LAMTOR4, LANCL3, LARP1B, LAS1L, LAT, LAX1, LCLAT1, LCN12, LDB2, LDHA, LDHD, LEF1, LEPR, LETM1, LETM2, LGALS12, LGR6, LHPP, LIMD2, LIMK2, LIN37, LMAN2L, LMNA, LMO2, LNPEP, LONP1, LPIN1, LPIN2, LPP, LRP1, LRP5, LRRC27, LRRC41, LRRC70, LRRFIP2, LRRK2, LSG1, LSM7, LTA4H, LTB4R2, LTBP2, LTBP3, LTC4S, LTO1, LUC7L, LYAR, LYST, M1AP, MACF1, MACROH2A1, MAD1L1, MADD, MAEA, MAFG, MAFK, MAG, MAMDC4, MAOB, MAP2K2, MAP2K7, MAP3K11, MAP4K2, MAP4K5, MAP7, MAPK8IP3, MARK3, MATCAP2, MATN2, MATR3, MAU2, MBD2, MCAT, MCF2L2, MCM2, MCM3, MCM5, MCM7, MCOLN2, MCTP1, MDM4, MDN1, MECP2, MED10, MED28, MED30, MED31, MEF2C, MEGF6, MEI1, MEI4, MEIOC, MELK, MEMO1, METAP1, METTL21A, METTL3, METTL5, MEX3D, MFAP3, MGA, MGAT4A, MGAT4B, MICAL3, MICU1, MIDEAS, MIER1, MIF4GD, MINDY4, MIS18BP1, MITD1, MKNK2, MKRN3, MLST8, MMP19, MMP24OS, MMS19, MOB2, MOB3C, MOB4, MON2, MORC2, MORF4L1, MORF4L2, MOSMO, MPDU1, MPRIP, MPV17, MREG, MRPL2, MRPL23, MRPL34, MRPL38, MRPL41, MRPL49, MRPL55, MRPL58, MRPS14, MRPS15, MRPS2, MRPS25, MRPS7, MS4A6E, MSH6, MSRA, MTCH2, MTCL2, MTERF2, MTHFD2, MTIF2, MTOR, MTR, MTX1, MUC19, MUC6, MUTYH, MX2, MXI1, MYCBP2, MYEOV, MYLK, MYO15B, MYO18A, MYO18B, MYO5C, MYO7B, MYO9A, MYOF, MZB1, MZT2A, N4BP2, N4BP2L1, NAA10, NAAA, NAALAD2, NAB1, NADSYN1, NAE1, NANS, NAP1L1, NAPA, NAPB, NAPEPLD, NARF, NASP, NAT14, NBEA, NBEAL1, NBEAL2, NBPF1, NBPF11, NBR1, NCK1, NCLN, NCOA2, NDRG4, NDST2, NDUFA10, NDUFA3, NDUFA5, NDUFAF6, NDUFB3, NDUFB5, NDUFB8, NDUFS7, NDUFV3, NECAB1, NEDD1, NEDD4L, NEGR1, NEIL1, NEK6, NELFA, NELFCD, NF2, NFATC2, NFATC3, NFE2L2, NFKBID, NGLY1, NHEJ1, NIBAN3, NIFK, NIPSNAP2, NLRC3, NLRP12, NMD3, NME4, NME6, NMNAT3, NMRK1, NNMT, NOB1, NOL10, NOL11, NOL8, NOTCH1, NPAT, NPC1, NPEPL1, NPIPA8, NPL, NPM1, NR1H2, NR4A1, NREP, NRP1, NSFL1C, NSMCE4A, NTN1, NUCLEOLIN, NUDT1, NUDT22, NUDT3, NUDT4, NUDT6, NUMA1, NUMB, NUP107, NUP50, NUP93, NUP98, OAS2, OAZ1, OBSCN, OCIAD1, ODF2, OGFOD1, ORAI2, OSBPL11, OSBPL3, OSBPL8, OTUB2, OVCA2, OXA1L, OXSR1, P2RX1, P2RX4, P3H2, P4HA2, PABPC4, PACRGL, PACS1, PAF1, PAK1, PAPLN, PARVG, PAWR, PAXBP1, PAXIP1, PBRM1, PBX3, PCGF2, PCK2, PCM1, PCNX2, PCNX3, PDCD4, PDCD6IP, PDCD7, PDE3A, PDE9A, PDGFRA, PDHA1, PDLIM7, PDP1, PDSS1, PDXDC1, PDXK, PELI3, PES1, PEX11G, PFKL, PGAP1, PGLYRP2, PHACTR4, PHB2, PHF12, PHF14, PHF8, PHIP, PHKB, PHKG2, PHLPP1, PHOSPHO2, PHTF2, PI4K2B, PI4KA, PIAS1, PIAS2, PIAS3, PIAS4, PICALM, PIDD1, PIEZO1, PIGP, PIH1D1, PIK3C3, PIK3CA, PIN4, PIP4P1, PIP5K1C, PISD, PITPNM1, PITPNM2, PIWIL4, PKHD1L1, PKIG, PKM, PKMYT1, PLA2R1, PLAGL1, PLCB1, PLCD1, PLD4, PLEKHA2, PLEKHG2, PLEKHG3, PLEKHG4B, PLEKHG5, PLEKHM1, PLPBP, PLPP5, PLRG1, PLSCR1, PLXNA3, PLXND1, PM20D2, PML, PMPCB, PNISR, POGZ, POLE, POLE2, POLK, POLR2F, POLR3E, POMT2, PPA1, PPA2, PPCDC, PPIA, PPM1L, PPME1, PPOX, PPP1R12A, PPP1R13B, PPP1R16B, PPP1R42, PPP2R3A, PPP2R5C, PPP4C, PPWD1, PRCP, PRDM10, PRDM15, PREB, PREX1, PREX2, PRICKLE4, PRIM1, PRKAB1, PRKAG1, PRKCB, PRKD1, PRKDC, PRKRA, PRMT7, PRPF4, PRR14, PRSS36, PSEN1, PSMA1, PSMA3, PSMA4, PSMA5, PSMB7, PSMC3, PSMC4, PSMC6, PSMD1, PSMD6, PSMD8, PSMG1, PSMG4, PSPC1, PSTPIP1, PSTPIP2, PTBP2, PTBP3, PTCD3, PTDSS2, PTGES3, PTH2R, PTK2, PTK7, PTPN11, PTPN20, PTPRC, PTPRN, PTPRS, PVR, PVRIG, PXK, PXN, QRICH2, QRSL1, QSER1, QTGAL, QTRT2, R3HDM4, RAB11FIP1, RAB24, RAB44, RAB5A, RABGAP1L, RACGAP1, RAD9A, RALGDS, RANBP3, RANGAP1, RAP1B, RAP1GAP, RAPGEF1, RAPH1, RARS1, RASL10A, RASSF5, RB1CC1, RBBP7, RBM12, RBM23, RBM3, RBM33, RBM34, RBM44, RBM47, RBMX, RBMXL1, RBSN, RBX1, RCBTB1, RCN1, RCN2, RDH12, RECK, RECQL, RELCH, REPIN1, RERE, REXO2, RFC1, RFLNA, RFNG, RFX1, RFX7, RFX8, RFXANK, RGCC, RGPD3, RHOA, RHOBTB3, RHOC, RHOQ, RIGI, RIN3, RIPK2, RIPOR1, RIPOR3, RMDN1, RMDN3, RNASE4, RNASEH2B, RNF19A, RNF212B, RNF213, RNF4, RNF7, RNFT2, RNGTT, RNH1, ROBO3, RPA1, RPAIN, RPGR, RPL15, RPL21, RPL23, RPL23A, RPL24, RPL27A, RPL31, RPL35A, RPL38, RPP30, RPRD1A, RPS15A, RPS24, RPS27A, RPS28, RPS6KA1, RPS6KB2, RRM2, RRP12, RSKR, RSL24D1, RSPH9, RTL10, RUNX2, RWDD4, RYR3, S100A6, SACM1L, SACS, SAMD14, SAMD9, SAMM50, SAP30BP, SAR1A, SAXO4, SC5D, SCAF8, SCAND1, SCAPER, SCGB1C1, SCNN1A, SCRG1, SCRN2, SDC3, SEC13, SEC16A, SEC24D, SEC61A1, SECISBP2, SECISBP2L, SELENOW, SEMA4C, SERBP1, SETBP1, SETD3, SFI1, SFMBT2, SGSM3, SGTA, SH2D4B, SH3BGR, SH3BP2, SH3GL1, SH3PXD2A, SH3TC1, SH3YL1, SHANK3, SHISA5, SHPK, SHQ1, SHROOM4, SIDT1, SIGLEC11, SIRT3, SKIC3, SLA, SLC12A6, SLC16A3, SLC18A2, SLC19A2, SLC1A6, SLC23A1, SLC23A2, SLC25A14, SLC25A3, SLC25A39, SLC2A11, SLC2A13, SLC2A6, SLC35F6, SLC39A8, SLC44A2, SLC4A1AP, SLC5A3, SLC5A9, SLC66A2, SLC67A2, SLC6A8, SLC7A6, SLC8A1, SLC9A3, SLC9B2, SLIRP, SLMAP, SMAD4, SMAD9, SMARCAD1, SMC3, SMC4, SMC6, SMCHD1, SMG1, SMG9, SMN2, SMPD1, SMTN, SMYD3, SNAP23, SNAPC2, SNAPC5, SNRNP35, SNRPG, SNURF, SNW1, SNX10, SNX11, SNX30, SNX4, SNX5, SNX8, SOCS1, SORL1, SOS2, SOX6, SP100, SPAG7, SPAG9, SPART, SPEN, SPG21, SPIRE1, SPOP, SPRED3, SPTB, SPTLC1, SPTLC2, SREBF1, SREBF2, SRI, SRP54, SRP68, SRRM2, SRRT, SRSF10, SS18L1, SSB, SSBP4, STAB1, STAG2, STARD9, STAT3, STAT6, STAU2, STIM1, STING1, STK11IP, STK24, STK40, STMN1, STRN4, STX18, STX4, STXBP6, SUB1, SUDS3, SUGP1, SUGT1, SULT1A1, SUN2, SUPT6H, SYCP2, SYMPK, SYNJ2BP-COX16, SYTL1, SYTL2, SZT2, TADA2A, TAGLN, TAGLN2, TANGO2, TAOK3, TARS2, TASOR, TBC1D10B, TBC1D15, TBC1D20, TBCB, TBCD, TBCEL, TBL1X, TCEA1, TCEA2, TCEAL4, TCERG1, TCF25, TCF3, TCF4, TCHP, TCIRG1, TCP11L2, TDRD6, TECPR1, TENT2, TEP1, TEX264, TFAP4, TFCP2L1, TFRC, TGIF2, TGM2, THOC1, THRA, TIA1, TIMM10B, TIMM13, TIMM17B, TKFC, TLCD4, TLE3, TLK1, TMC6, TMEM106C, TMEM138, TMEM14C, TMEM165, TMEM167A, TMEM177, TMEM201, TMEM203, TMEM208, TMEM214, TMEM218, TMEM238L, TMEM245, TMEM258, TMEM38B, TMEM41A, TMEM44, TMEM53, TMEM9, TMOD4, TMPO, TNFAIP2, TNKS, TNNT3, TNPO2, TNS1, TOGARAM2, TOM1L1, TOP1, TOR1AIP2, TP53, TP53I13, TPM3, TPM4, TPPP, TPR, TRA2A, TRA2B, TRAF7, TRAIP, TRAK1, TRAP1, TRAPPC10, TRIM5, TRIM69, TRIOBP, TRIP4, TRIP6, TRMO, TRMT10A, TRMT13, TRMT2B, TRNAU1AP, TRPC6, TRPM2, TRPM4, TRRAP, TSC2, TSC22D1, TSG101, TSLIG1, TSLIG3B, TSLIG3C, TSPAN18, TSPOAP1, TSSK4, TTC21B, TTC28, TTC3, TTC4, TTC8, TTLL3, TTLL7, TUBD1, TUBE1, TUBGCP3, TUG1, TULP3, TXNDC11, TXNL4A, TXNRD2, TYMS, U2AF2, U2SURP, UAP1, UBASH3A, UBASH3B, UBE2B, UBE2D3, UBE2D4, UBE2E2, UBE2G2, UBE2I, UBE2J2, UBE2N, UBE4B, UBP1, UCHL3, UCP2, UFSP2, UGGT1, UGP2, UHRF1, UIMC1, UNC13D, UNK, UPF1, UQCC1, UQCR11, UQCRQ, URGCP-MRPS24, USE1, USP24, USP34, USP36, USP40, USP47, USP7, USP8, USP9X, UTP23, UTRN, UTY, UXS1, UXT, VASH2, VASP, VCF2, VDAC3, VIM, VMA12, VPS13C, VPS26C, VSIR, WAC, WASHC4, WBP2NL, WDFY1, WDR1, WDR12, WDR27, WDR6, WDR73, WDR83OS, WDR90, WIPF1, WIPI2, WNT10A, WSB1, WSB2, WWC1, XAB2, XAF1, XKR5, XPO4, XPO6, XPOT, XPR1, XRN1, XXYLT1, YARS1, YBX3, YIF1B, YIPF4, YJEFN3, YKT6, YTHDF2, YWHAE, YWHAZ, YY2, ZBED5, ZBED6, ZBTB16, ZBTB35, ZBTB40, ZBTB43, ZBTB44, ZBTB48, ZCCHC9, ZCWPW1, ZDHHC3, ZDHHC8, ZFPM1, ZKSCAN7, ZMAT1, ZMYND8, ZNF106, ZNF133, ZNF136, ZNF138, ZNF174, ZNF184, ZNF208, ZNF219, ZNF25, ZNF250, ZNF254, ZNF263, ZNF274, ZNF3, ZNF335, ZNF358, ZNF385C, ZNF391, ZNF420, ZNF429, ZNF441, ZNF451, ZNF507, ZNF561, ZNF580, ZNF655, ZNF658, ZNF671, ZNF692, ZNF700, ZNF746, ZNF749, ZNF76, ZNF764, ZNF783, ZNF787, ZNF789, ZNF875, ZNF93, ZNG1B, ZNG1E, ZNRD2, ZNRF1, ZSCAN23, ZWINT

Column: leu2014331x7.xlsx-Sup_Table_S5-EdgeR_MTvsWT-GeneID
Caption: Click here for additional data file
Genes (413): A4GALT, AASS, ABCA2, ABCB10, ABCB7, ABCC4, ACACB, ACAT1, ACD, ACHE, ACR, ACSBG1, ACSM3, ACTL8, ADAMTS3, ADAMTS6, ADCY9, ADGRE5, AGMAT, AGTR1, AHNAK, AHSP, AJUBA, ALAS2, ALDH1A1, AMHR2, AMMECR1, ANAPC13, ANK1, ANKRD53, ANKRD65, ANTXR2, APBB3, APOL4, AR, ARHGAP33, ARHGDIG, ARID5A, ARMCX4, ARMH4, ATF3, ATG16L2, ATP6V0D2, AVP, AVPR1B, B3GALNT1, BCL2L1, BCL3, BEND7, BOLA3, BTK, C12orf60, C1orf198, C3orf70, CA1, CA2, CACHD1, CARD11, CASP3, CCDC42, CCDC57, CCDC88B, CCNB1, CCNE1, CCNG1, CCT6A, CD69, CD74, CD83, CDH1, CDH11, CDH7, CDHR5, CEACAM4, CES1, CHRM3, CHST2, CIAO2A, CLDN19, CLEC4C, CLN8, CMAS, COCH, COL18A1, COL23A1, COQ3, CPA3, CPOX, CPPED1, CRELD1, CRHBP, CROCC, CTSO, CUX2, CXCL1, CXCL14, CXCL2, CXCL3, CYP2S1, CYP46A1, DCLK2, DDX1, DHRS9, DIRAS3, DLAT, DLC1, DLG4, DMTN, DNAH1, DNAH2, DNAJC6, DNHD1, DOCK2, DOCK3, DOK6, DST, DSTN, DUOX2, DUSP2, DUSP8, DYNC2I2, DZIP3, EBF4, EGR1, EGR2, EGR3, EGR4, ELOVL6, EML3, EML6, ENDOU, ENO2, EPB42, EPCAM, ERFE, ERVK3-1, ESPN, ETV4, FAM89A, FAT4, FCHSD1, FECH, FH, FHDC1, FHIT, FIG4, FIGN, FOSB, FOSL1, FOSL2, FPGT-TNNI3K, GAL, GATA1, GDF15, GEMIN5, GLRX5, GPRASP1, GRAMD1B, GRPEL2, GSR, GSTM2, GYPA, GYPB, H2BC21, HAAO, HBA1, HBA2, HBB, HBG1, HBG2, HBM, HBQ1, HBS1L, HES6, HHIPL1, HIGD1A, HLTF, HMBS, HOOK1, HR, HSPA8, HSPD1, IDUA, IGF2, IL6, IL6R, IRGQ, ITGA8, JAM2, JUN, JUND, KASH5, KBTBD12, KCNA5, KCNC3, KCNK10, KIFAP3, KLF1, KLF11, KLF4, KLF6, KLF7, KYNU, LAMA2, LAMB2, LANCL3, LBP, LDLR, LEPR, LIG3, LRRK1, LTBP3, LTBP4, LUM, LXN, LZTR1, LZTS3, MANEAL, MAPKAPK2, MAPKBP1, MARVELD2, MATCAP1, MBOAT7, MEF2D, METTL24, MGAT3, MGP, MICAL2, MINPP1, MIPEP, MMP2, MPC2, MRNIP, MRPL1, MRPL15, MRPL35, MRPS31, MRPS35, MTCH2, MXRA5, MYADM, MYH7B, NAALADL1, NADK2, NBEA, NDUFAB1, NDUFAF1, NDUFB6, NECAB1, NEGR1, NET1, NETO2, NFKBID, NFKBIZ, NIBAN2, NMI, NMU, NPDC1, NPM1, NQO2, NR4A1, NRXN2, NSMCE4A, NUDT19, NUGGC, NUP37, OAT, OBSCN, ODC1, OSBP2, P4HA2, PAK1IP1, PARVG, PCDH17, PCED1A, PCLAF, PCMT1, PGCKA1, PGF, PGM5, PHACTR3, PHGDH, PHLDB2, PHOSPHO1, PHYKPL, PKD1, PLA2R1, PLAAT1, PLEK2, PLEKHG1, PLK3, PLXNB1, PMP22, PNKP, PNP, PODXL2, POMT1, PPA1, PPIL1, PPM1J, PPP1CC, PPP1R15A, PRDM16, PRDM8, PRR16, PSD, PSMD14, PSMG1, PTGER3, PTH2R, PTPRE, PTPRS, PUS7, RAP1GAP2, RELB, RFK, RFX8, RGMA, RGS10, RHAG, RHPN1, RNF122, ROBO3, RORC, RPA2, RTF1, RUNX2, RXFP1, SCN9A, SEC14L4, SEMA3C, SEPTIN1, SERPINE2, SETBP1, SEZ6L2, SFRP5, SH3GL2, SHANK1, SHD, SIAH3, SKOR1, SLAMF7, SLC16A2, SLC25A15, SLC25A27, SLC25A29, SLC25A37, SLC38A1, SLC4A1, SLC5A9, SLC6A8, SLCO5A1, SLIRP, SLITRK5, SMC1B, SMG8, SNED1, SPEG, SPOCK3, SPTA1, SPTB, STAT4, STEAP2, STRADB, SYCP2, TBX6, TC2N, TCEA2, TCEAL2, TCEAL5, TCIRG1, TENT5C, TESC, TFRC, TGM2, THOC3, TLCD4, TLR7, TMEM130, TMEM14B, TNFAIP3, TNFRSF8, TP53I13, TP53INP2, TPSB2, TRAF1, TRAK2, TRHDE, TRIM9, TRMT10C, TSC22D3, TSHZ2, TSPO2, TSPYL2, TTLL3, TUBA4A, UBA7, UBXN10, UGT3A2, ULK1, UQCC1, UTP14A, VDAC3, WASHC5, WDFY2, WDFY4, XK, XKR9, ZDHHC8, ZMAT1, ZNF462, ZNF541, ZNF76
